Paper: PMC11082416
Source: Rummagene, which extracts columns of genes from supplementary tables. Genes are given as human symbols even where the study used another organism, and not in the table's order.

Column: Table_1.xlsx-S2-Table-S2_The_gene_sets_used_in_this_work_for_marking_each_TME_infiltration_cell_type
Genes (653): CASP5, CD200, S100A12, GRB2, CNR2, CD6, CRTC3, CDK5, IL17C, ATP6V1A, PROK2, C1orf162, PHRF1, CD209, CCL23, ALDH1A2, C1QC, HIGD1A, SIGLEC10, SLC25A37, MS4A6A, CXCR1, CD300LF, IFT80, DAPK2, XPO6, IL17F, ADAMTS12, MPZL1, TRAF1, CLIC3, FCGR3A, VNN1, ACTG1, DACH1, CD52, TAGAP, GPR18, NOTCH3, CFP, CEACAM3, FST, ANK1, ANXA5, LILRA5, ITK, AMPD2, CXCR6, SIGLEC7, RPL37A, FPR1, CD53, METRNL, LRRC32, CREB3L4, KIR2DL2, DUSP6, BCL2L1, BST2, CDC5L, AHSA1, PTGIR, FTL, B3GALNT1, IGSF6, RNASE3, CD7, CD40, ASGR2, CCDC88A, CCL13, FFAR2, SLA, TLR8, KIR2DL3, ADRM1, APOBEC3A, ATP5F1A, FCGR1A, PTGS2, CSF1, L1CAM, CYRIA, RAE1, HLA-DQA1, FCRL5, METTL21A, CDH2, FCGR2A, CLEC9A, NRP1, HTR2B, CD3E, NUCB2, ITGA2B, C5orf15, RAB38, CCL5, ISM2, CPM, PARVG, GNLY, HLA-DOB, SMCO4, RALB, CFHR3, MARCKSL1, CNPY3, TNFRSF6B, S100A4, GPR27, HELLS, CSE1L, KIR2DS4, CNPY4, IL2RB, NOS2, KIF11, CD27, INPP5F, SIT1, BTNL8, ALDH9A1, MICAL3, ZEB2, FOSL1, IL23A, DRC2, ARHGAP25, DUSP14, FZD2, ST3GAL6, COL5A3, CETN3, CSF2RA, IDH3A, HAVCR1, RNASE2, PORCN, EIF1, TEX264, LGALS1, NR4A3, IGFBP5, MINPP1, CD19, LGMN, IL3RA, IL32, ABAT, SLC18A2, HS2ST1, CD37, RGS16, PRDX1, ITGAL, DGKH, GPR183, UBASH3A, CAPZA1, FCGR2C, EIF3M, LRP1, KNTC1, RYR1, CEBPA, SLC7A7, ABCD1, PTGES2, CENPF, NFATC2IP, ABCB1, DOC2B, PLAU, KLRF1, ARL1, MBP, CCNA1, SERTAD2, ICAM3, CD83, LMNB1, NCR1, MNDA, PDCD1, BLK, ADAM28, VCAM1, ALDH3A2, AMT, IGF2, PELO, ATP5F1B, NCAM1, HLA-E, TMED2, CRTAM, FADD, CD72, RDX, NIBAN3, TIMM13, SNURF, MGAM, OSBPL1A, MAPK7, SELL, CCL1, EGR3, FABP1, FURIN, C1orf54, CTPS1, CD302, HAL, MICB, PRC1, CCT6B, FOXP3, CDA, CRTC2, MDH1, SLC15A3, CD68, HSD11B1, IVNS1ABP, DAB1, CD69, TBX21, BIRC5, LDB3, KRT86, EVI5, KLRC1, KLRG1, GEMIN6, LST1, CD207, SEC14L1, CLEC10A, CD300LB, CD8A, SLC6A4, ACP5, ERBB3, MARCO, HOXA1, CLIC2, CPA3, AQP9, CLEC17A, DDX55, MC5R, IL12A, C1GALT1C1, CCL4, DBNL, PLEK, BCL2, PIK3IP1, CARD8, MAGED1, TNFRSF17, SRA1, WNT5B, INKA2, MFAP3L, MS4A1, MMP15, ENG, CSTA, MLST8, ADGRE3, PNPLA6, RPS7, RTKN2, F11R, IL17RC, ANKRD22, FUT5, TNFRSF10C, PDE6C, IL5RA, EXO1, NUF2, SIGLEC9, COL4A4, YBX2, IL17RE, FN1, SPIB, PDPN, CLTB, HUNK, STEAP4, DAZAP2, CTSG, CDC7, EMP3, BBS12, PDIA4, MICA, FZR1, NME8, RAET1E, HRH1, P2RX5, GMPR, GZMA, FUCA1, FOSB, CD48, ENTPD5, LAMP3, LCK, NKG7, BCL11B, SYNM, S100A9, FCRLA, DAB2, C1QB, PLA2G4A, DEPDC5, ZCCHC2, RNF141, DYNLL1, DLEU7, TMBIM6, IL17A, RAB27B, STAC, UPK3A, FCN1, RNF125, CCL21, GPR137B, CD3G, FUT4, KANK2, CA2, STAB1, CTBS, ELMOD3, ATP6V1B2, MMP25, CHRM3, RETNLB, FGF2, KRT23, CDH3, COX7A2L, PTGDR2, CYP27A1, LTC4S, TREML4, HSPA4, STAP1, CD4, CAPG, CREB1, VNN2, FCRL1, GPX1, PSMC4, RCSD1, SIGLEC8, CD70, ITIH2, DAPK1, MAK, GLS2, AHCYL1, IRAG2, GBP3, CD151, CFL1, PTRH2, MRC1, BST1, ITGB4, CHST15, SAV1, CD22, HIVEP2, DLL4, CCL14, DHFR, CREB5, MSRB1, TCL1A, CR2, ETS1, SIGLEC5, TXNIP, SELP, C2CD4B, TREM2, FRMD4A, LIPA, CLEC1A, CD3D, AKNA, DDX17, FCGR2B, CXCL1, SP100, CD2, OFD1, GFPT2, TNIP2, IL10RB, IL26, OGT, PDCD6, DPP4, GATA2, RRAGD, CD86, CLEC4C, CD84, SPCS3, ENC1, GZMK, PKD2L2, KIR3DL2, F12, KIR2DS5, TACSTD2, ALOX15, ACTR3, GATA3, NCF1, GABARAP, CCR2, LONRF3, HLA-DQA2, PDE4B, ATP5MG, IL17RA, LCORL, TREM1, FRAT2, ZAP70, CYBB, ASB2, GPR25, CD96, ARHGAP15, BRIP1, KIR2DS1, DUSP2, CTSZ, SAMSN1, SIRPA, NRP2, MYL6B, MMD, GNAI1, NPL, MS4A2, DCAF12, CCR7, RETREG1, KRT80, PTGER2, C5AR2, HS3ST1, CSRP2, HVCN1, DPYD, CXCR2, MMP12, HDC, KIRREL3, CYP27B1, SH3KBP1, AHCYL2, PSAP, FABP5, S100A8, GZMH, GPT2, MOCOS, FASLG, MPL, CSNK2A2, KLHL7, FCAR, TNFRSF1A, FCRL2, ITGA9, CD79B, LAMP2, CCNB1, BTN2A2, ITGAM, TNFSF14, HDGFL2, CD38, AXL, CEACAM8, CBX6, DAXX, ALCAM, CSTB, HSPA6, ITGA4, CDHR1, GASK1B, DYRK2, EIF4A1, RPS9, CTSD, CSF3R, CCL3L3, ASGR1, THUMPD2, P2RY10, FERMT3, CCL18, CD180, SLC35B3, TNFAIP2, CD59, CCR9, BCL6, KIR3DL1, COL23A1, CNR1, PHLDA1, LRRC42, SELE, ADAMTS3, HNMT, FES, ST8SIA4, IL21R, PRSS23, RAB1A, TRAF3IP2, RPS24, TIGIT, CD33, CD101, FGF18, RGS1, MAN1B1, KLHL21, P2RY14, ADGRE1, CALD1, CMA1, UBD, CAMTA1, UPP1, EXOC6, AIF1, TMPRSS3, GREM2, ILDR1, HEY1, CLEC4A, PILRA, HDAC9, ATIC, IRF1, KDM4C, SLAMF9, LILRB5, C2CD4A, PQBP1, GSTA4, GATM, IL4R, CDK5R1, DNAJC12, GRIN1, GAB3, RBMS3, HSPB6, NCR2, AKT3, CD36, FBXO30, FCRL3, CXCR4, CCL26, TYRO3, CLEC7A, CRYBB1, CD14, RUBCN, RHOA, PSAT1, SPP1, GPR65, LAIR2, IGF1, CDC25C, BTN3A2, ICAM2, ESCO2, CYTH1, BIRC3, SKAP1, KIR2DS2, BASP1, CD47, DLC1, SDCBP, CLEC5A, CTSS, ABTB1, TSLP, KIR2DL1, CCL20, AKR7A3, ADAM8, EMP1, GPSM3, ADA2, CSF2, GIPR, CD1D, B3GALT2, GNG7, TRAT1, NAA16, BACH2, CSF1R, TOGARAM2, PNOC, SH2D6, LAMC1, HK3, CD109, PDCD1LG2, FPR2, IARS1, CCL3L1, B3GAT1, RRP12, CHST12, ACADM, AIM2, IL18BP, THBD, FSTL1, TREML1, IKZF1, ABCA1, GPRC5C

Column: Table_1.xlsx-S3-Table_S3_Summary_of_DNA_Methylation_Modification_regulators
Genes (21): MBD3, MBD2, ZBTB33, ZBTB4, TDG, MBD1, ZBTB38, SMUG1, TET2, DNMT3A, UNG, UHRF1, DNMT1, QSER1, TET1, MECP2, DNMT3B, NTHL1, TET3, UHRF2, MBD4

Column: Table_1.xlsx-S4-Table-S4_Spearman_correlation_analysis_of_the_21_DNA_methylation_modification_regulators
Genes (19): TET2, QSER1, TET1, UHRF2, ZBTB4, MBD2, MBD1, MBD4, ZBTB33, SMUG1, DNMT3A, NTHL1, UNG, TDG, UHRF1, DNMT1, TET3, ZBTB38, MBD3

Column: Table_1.xlsx-S4-Unnamed_1
Genes (19): MBD4, MBD2, TDG, MBD3, TET3, DNMT3B, ZBTB4, UHRF1, UHRF2, UNG, DNMT3A, QSER1, ZBTB33, NTHL1, SMUG1, ZBTB38, MBD1, DNMT1, MECP2

Column: Table_1.xlsx-S6-Table-S6_Prognostic_analysis_of_468_DNA_methylation_phenotype-related_genes_using_a_univariate_Cox_regression_model
Genes (465): SENP1, NUCLEOLIN, FOXO3B, PRKD3, MASP2, BLTP3A, CCDC167, BFSP1, CYP11A1, VHL, SLC6A16, COPA, CPXM2, LPA, PABPC4, NUDT1, NAA35, HNRNPL, ACLY, ZNF736, DYRK2, ENG, RAP2A, MXD3, TOPBP1, SPAG7, CAPRIN1, FANCG, PEX11G, TROAP, CD2AP, SPIN4, IL27, PHTF2, PRKCD, LMF1, PTDSS2, STARD7, RBBP4, ANAPC1, PEA15, DCK, ATP2B1, SUZ12, DNM1L, YTHDC2, GTF2IRD2B, NRM, HEATR1, AIRIM, ATP7A, SSRP1, RIBC2, TRA2B, SUPT16H, C9orf40, WDR43, GAS2L3, NHERF2, INTS2, APOC4, YEATS2, BIRC5, TCERG1, SOCS5, HNRNPR, GNL3, MCM5, PTBP1, CSNK2A1, ECSCR, GXYLT1, CASP2, ECT2, CYB5D2, FLT3LG, ETNK1, SRSF2, INCENP, TAF4, ISY1, NUP107, FCHO2, HNRNPA2B1, POGK, BARD1, NAT9, ESF1, ENOPH1, MPZL1, TUBA1B, CIAO1, UBA2, WAC, PLOD2, DDX56, ARHGEF6, SEC61A1, TAF6, SNRNP200, MIS18BP1, SPSB3, HEY2, GPD2, CKAP5, DCLRE1B, TNFSF8, CHD4, PLGLB1, RPN2, SFPQ, CENPH, ATF1, RNF138, RAPGEF3, MLLT10, APAF1, WDR6, CCT8, ABHD3, USP37, AURKB, WBP11, HSPA13, BTBD3, ACSM2B, TCP1, HNRNPA1, SSB, ERAL1, XTBD1, SMARCC1, SYNPO, PRPF40A, MRPL11, FMO2, ZNF124, TRPC4AP, TMEM175, GEMIN5, NCAPD3, PSME3, U2AF2, ARL8B, ECHDC2, AVL9, ZNF714, OXSR1, TFAM, VCF2, DEGS1, MARCKS, KDM5C, MAPRE1, TCF20, HNRNPA0, RUMY4, RAB35, ZMYND12, LRPPRC, ARMC5, CHAF1A, SMC1A, TRRAP, CPEB4, CCDC93, BMI1, KITLG, CEP250, SKA3, AEBP2, IRAK2, NUDT7, KIF21A, DRC4, CCDC6, ZNF28, KHDRBS1, POLR2H, SOAT1, TIMM17B, MAPK1, PHF6, DOCK7, DHX37, IQCB1, HMGXB4, VPS26A, ZNF611, FIP1L1, TWF1, DEXI, DHRS12, GATC, SART3, ZNF765, SRP72, GFOD2, BICD1, IPMK, GTF3C3, GTPBP2, TDG, RFWD3, POLR2D, NPC1, ZDHHC20, LPCAT3, TXNL4A, INO80C, NME1, HNRNPK, RPS27L, USP14, RAD21, CD320, KCTD7, CDC27, TRAIP, HCFC1, CDC25C, MRPL53, LRRC58, VEZF1, RUVBL2, C18orf21, BRPF1, SET, CIMAP1B, ERI3, RCC2, FNDC3B, UTP20, ALPK1, TUBGCP3, FAF1, SRSF1, THOC2, CCT5, HNRNPF, PRG2, MUTYH, C16orf86, HAUS6, NAA25, LTAP1, NEDD1, NAA50, RAB23, BCOR, MSN, GTF2IRD2, DPH3, NUP37, RCAN3, CSNK1G1, GMCL1, GANAB, APH1A, RIT1, RSRC1, NCSTN, SLC27A5, ZMYM4, USP1, TDRD3, CCAR1, ZC3HAV1L, LIMS2, UBAP2L, STAM, RAD51, LRCH3, YWHAQ, KDM3A, PM20D2, ACYP2, TM9SF4, DCAF16, TTC1, CDCA5, SLC26A2, RBMX2, TXLNG, PRKDC, NDUFA5, EIF6, APPL1, GPR107, ACSL3, SPG7, PRIM2, ACCS, ELK3, FANCI, CHADL, CSRNP1, NCBP2, ANKRD24, GNPDA2, PTPN23, E2F1, CNOT6, DCP1A, CDK2, OTUD3, FKTN, FASTKD4, DSN1, STK24, TOP2B, DHX9, CCT2, TMEM134, ASPDH, RWDD2B, ADNP, HTATSF1, DNMT1, YME1L1, NCBP1, BAIAP2, HNRNPC, CBX3, RPN1, HMOX2, CHEK1, USP24, HYCC1, NID1, GNAS, DPM1, STT3B, HLX, ARHGEF12, XPO1, RMI2, CHD1L, RNFT2, MAPKAPK5, RBM12, TTF2, NUP205, ACBD4, ASAP1, NONO, HAGH, HNRNPA3, TRAF6, IPO7, SURF4, XPOT, VANGL1, RPAP3, IL6ST, RPRD1A, ANAPC7, RBMX, CDC45, SLC17A5, DCAF12, ZFR, PRKAR2A, IFT46, STT3A, WIPF2, SPC25, PRKCI, QSER1, SMG8, HNRNPUL1, FAAH, CNOT10, ABI2, XRCC5, GCDH, PNPT1, CCT6A, CORO1C, CDCA3, BTG3, RAD54B, CHML, GRB2, CPSF6, PNPLA7, COQ4, CCDC88A, ZBED4, WDR62, GART, MAP3K7, SMUG1, MEX3C, E2F3, TRMT61B, DAGLA, ABHD14B, SMC2, CEP97, TPM3, PJA1, NOLC1, IMMP2L, PDCL, NRAS, GTF2H3, PTGES3, MPZL2, PJA2, KPNB1, SRPK1, TSC2, LRIG3, COMMD2, UPF2, DR1, ANKRD40, POLD1, DDX23, NUBP1, TAF1B, PUM2, CHST7, CCNF, METTL3, GOLT1B, SRSF9, PSMD10, RHOA, GSTZ1, ZNF207, SOCS7, ARMC8, FSD1L, KIF20B, KIF2A, POP7, SARNP, ANKRD52, FNBP1L, HACE1, ZBTB34, ACTL6A, BDH2, DVL3, CCDC159, HNRNPU, ERG, HMGCL, SAC3D1, HAUS2, CAND1, D2HGDH, XRN2, ZNF468, NCOA6, SMC4, KHSRP, DCAF7, G2E3, TTC36, POLE3, ANP32E, TMEM88
